Paper: PMC4225049
Gene lists read by software from the paper's tables and supplementary files (Rummagene). Names were converted to human gene symbols, whatever the organism studied; row order is not kept.

Column: 12015_2014_9533_MOESM5_ESM.docx-2-Genes
Caption: and stirred tank bioreactor cultures differed in size and morphology (Fig. 5a–b, Supplementary Table **I**)  (DOCX 2184 kb)
Genes (7): HCN4 KIT POU5F1 GAPDH AFP PDGFRA MYL2
